Paper: PMC2683745
Source: Rummagene, which extracts columns of genes from supplementary tables. Genes are given as human symbols even where the study used another organism, and not in the table's order.

Column: NIHMS109955-supplement-dataset2.xls-goldpositive_recuration-Gene_Symbol_A
Caption: of the initial curation units (defined in Table 2) were wrong (Fig. 4b and **Supplementary Table 2**)
Genes (131): AKT1, ANXA6, ARAF, ARF1, ARHGAP1, ATF3, ATF4, B2M, BAD, BAG1, BAK1, BAX, BCL2L1, BDNF, CASP2, CBLB, CCND2, CCND3, CD2, CD247, CD4, CDC27, CDC42, CDK2, CDK6, CDKN1A, CDKN1B, CEBPG, CGA, CRK, CTBP1, CXCL1, CXCR3, DDIT3, DR1, E2F2, ELOC, ERBB3, FABP5, FANCA, FAS, FEN1, FGF1, FKBP1A, FNTA, FOS, FOSL2, GADD45A, GRAP2, GRB2, GTF2F1, HBA2, HDAC1, HIF1A, HLA-DMB, ICAM1, IFIT1, IGF2, JUNB, LCP2, LGALS3, LMNA, LSM1, LSM3, LSM5, LSM6, LTA, MAD2L1, MAFG, MAPK7, MCM2, MCM3, MCM5, MCM6, MCM7, MEN1, MSH6, MUTYH, NCBP1, NCF1, NCK1, NF2, NR3C1, ORC1, ORC2, PCNA, PDE4D, PDGFRA, PDGFRB, PDHA1, PEX14, PEX19, PPARG, PPIA, PPP3CA, PRKAR2A, PSMD4, PTK2, PTPN11, RAC1, RAF1, RANGAP1, RARA, RB1, RCC1, RET, RHOA, RIPK2, RPA2, RPP38, RUNX1T1, S100A1, S100A6, SERPINA3, SERPINE1, SKP1, SMAD1, SMAD3, SMAD4, SRP19, TNFSF10, TP53, TPD52, TRAF6, TSG101, UBE2I, UBE3A, VASP, WAS, XIAP, YWHAB

Column: NIHMS109955-supplement-dataset2.xls-goldpositive_recuration-Gene_Symbol_B
Caption: of the initial curation units (defined in Table 2) were wrong (Fig. 4b and **Supplementary Table 2**)
Genes (148): ABCD3, ARFIP2, ARHGAP1, ARHGDIA, BATF, BCL2L1, BNIP2, BTRC, CASP3, CASP7, CASP9, CBFA2T2, CCNA1, CD2BP2, CD58, CDC42, CDK4, CDK6, CDKN1B, CDKN2D, CEBPG, CGB5, CKS1B, CRADD, CXCL10, CXCR2, DCP1A, DDIT3, DIABLO, DRAP1, EIF3E, ELOB, EZR, FADD, FANCC, FANCG, FGFR1, FNTB, FOS, FOSL1, FRS2, FYN, GADD45A, GADD45G, GRAP2, GRB2, GTF2F2, HBB, HGS, HLA-A, HLA-B, HLA-C, HLA-DRA, HLA-E, HSP90AA1, HSPA8, IGFBP4, IGFBP5, ITGAL, JUNB, KLK3, LAT, LCK, LGALS3BP, LMNB1, LSM1, LSM2, LSM3, MAD1L1, MAP2K5, MCM10, MCM3, MCM5, MCM7, NCBP2, NCF2, NCK1, NFE2, NFE2L1, NFE2L2, NOD1, NRG1, NTF4, ORC2, ORC4, PCNA, PDGFRB, PDHB, PDPK1, PEX11B, PEX16, PEX19, PEX3, PEX5, PIN1, POP1, POP4, PPP3CA, PPP3R1, PSMB4, PSTPIP1, PTK2, PTPN11, RACK1, RAD23A, RAD23B, RAF1, RAN, RAP1A, RASA1, RB1, RBBP4, RBBP8, RELA, RFC5, RIN1, RPA3, RXRA, S100A4, S100A7, S100B, SH3KBP1, SHC1, SKP2, SLAMF1, SMAD4, SRC, SRP54, SUMO1, TAB3, TCL1A, TIMM44, TNFRSF10B, TNFRSF1A, TP53, TPD52L1, UBE2I, UBE2L6, VAV1, VDAC1, VIM, VPS28, VTN, WAS, YWHAB, ZBTB16, ZFYVE9, ZYX

Column: NIHMS109955-supplement-dataset3.xls-LitRand_recuration_final-Interactor_A_GeneSymbol
Caption: more than one supporting publication, 45% of interactions were not validated (Fig. 4c and **Supplementary Table 3**)
Genes (152): ACTA1, ACTA2, ACVR1B, AKT1, AMPH, AMY2A, ANXA7, AP2A1, APOA1, APP, ARAF, ARF1, ATF3, ATF4, B2M, BAG6, BAK1, BCL2L1, BIRC2, BMX, BTRC, CALM1, CASP3, CCND3, CCNG1, CD14, CD2, CD247, CD4, CD44, CD47, CDC20, CDK5, CDK7, CEBPG, CFL1, COL1A1, COMT, COPB1, CREB1, CRK, CSNK1G2, CSNK2A2, CTNNA1, CXCR2, CYBA, CYP11A1, DAB2, DDIT3, DR1, EIF1AX, EIF3G, EPB41, EPHA8, ERCC3, EZH2, FANCA, FCER2, FEN1, FKBP4, FLI1, FYN, GATA2, GBA1, GNAI1, GNAO1, GPS2, GRB2, GSK3B, GTF3C2, HDAC1, HLF, HMGB1, HSPA1A, HSPA8, IFNAR1, IKBKG, ILK, INS, JUP, KRT8, LBR, LGALS1, LMNA, MAD2L1, MAP2K2, MAPK14, MAPK7, MCM2, MCM3, MEF2A, NFKBIA, NR3C1, NUP58, PCNA, PDCD6IP, PDGFB, PDGFRA, PEA15, PIGH, PLCG2, PLK1, POLD2, PPP1CA, PPP2R1A, PRKCI, PRKCZ, PTK2, PTPN11, PTPN6, PVR, RAB8A, RAC1, RAF1, RAN, RARA, RB1, RDH5, RGL2, RGS20, RHOA, RHOH, RNF5, RUNX1T1, RXRA, SELPLG, SGK1, SHC1, SIAH1, SMAD3, SMAD4, SMAD5, SMAD9, SMN1, SNAP23, SNAPC1, SPARC, SPTLC2, SSX2, STK17B, SUMO3, SYK, TBCB, TBCD, TDG, TLR2, TP53, TSC22D3, UBE2D1, VCL, XRCC6, ZNF24

Column: NIHMS109955-supplement-dataset3.xls-LitRand_recuration_final-Interactor_B_GeneSymbol
Caption: more than one supporting publication, 45% of interactions were not validated (Fig. 4c and **Supplementary Table 3**)
Genes (163): ABHD16A, ANTXR1, APOL1, ARFGAP1, ARHGEF2, ATF4, BATF, BLNK, CACYBP, CASP7, CBLC, CBX5, CD4, CDC27, CDK5R1, CFL1, CFLAR, CHMP4A, CNOT7, COPS3, CTNNBIP1, CXCL5, CYBB, DAB2, DIP2A, DLGAP5, DRAP1, DSCC1, DYRK1B, E2F6, EEF1D, EIF3H, EIF3K, EIF5B, EZR, FADD, FANCC, FANCG, FBXW11, FHL5, FOS, FRS2, FSCN1, FYN, G3BP2, GADD45G, GDI1, GP2, GRB7, HDAC3, HLA-B, HLA-DQB1, HNRNPK, HSP90AA1, IRF4, ITGA5, ITGB2, JUP, KLF4, LAT, LIMS2, LMNB1, LSM6, LTF, MAP2K2, MAPK7, MCM7, MGAT1, MNAT1, NARF, NCK1, NECTIN3, NEDD4L, NF2, NFE2L2, NFIL3, NR4A1, NUP62, ORC2, P2RY2, PAK5, PCNA, PDGFRA, PEX5, PIGQ, PIK3R3, PIN1, PLAT, PLAUR, PML, POP7, PRKAR1A, PRKCB, PRPF40A, PSAP, PSMA4, PTK2, PTPA, PTPN1, PTPN11, PTPN6, RAC1, RAF1, RALB, RANBP3, RAP1B, RB1, RET, RGR, RGS10, RGS4, RXRA, S100A10, SAP18, SHC1, SLA, SMAD3, SMAD9, SNAPC3, SNX1, SPTLC1, SQSTM1, SSX2IP, STAT1, STAT5A, STMN2, STUB1, STX6, STXBP1, SYK, SYTL4, TCF4, TGFB1, TGFBI, TGFBRAP1, TGM2, THRA, TOLLIP, TOR1AIP1, TP53, TPI1, TPST1, TRIP11, TUBA4A, TUBG1, TXNDC17, TYK2, U2AF1, UBD, UBE2E3, UBE2I, UNC119, VAV1, VCL, VDAC1, VDAC2, VTN, WAS, WWP1, XRN2, ZAP70, ZFYVE9, ZNF174
